Paper: PMC8295623
Gene lists read by software from the paper's tables and supplementary files (Rummagene). Names were converted to human gene symbols, whatever the organism studied; row order is not kept.

Column: cjh-42-06-480.nxml--伙伴基因
Caption: 如**表3**  NUP98相关融合基因阳性急性髓系白血病患者免疫表型和基因突变特点CD13HOXA9HOXA11HOXA13HOXD13PMX1
Genes (6): ANPEP, HOXA11, HOXA13, HOXA9, HOXD13, PRRX1
